Source: Rummagene, which extracts columns of genes from supplementary tables. Genes are given as human symbols even where the study used another organism, and not in the table's order.

Genes (14): IL4, IL5, IL6, IL31, IL2, IL17F, IL15, IL27, IL13, IL9, IL17A, IL22, IL10, IFNL2
Column: fneur-13-886018.nxml--Unnamed_0
Caption: All serum cytokines detections in the two groups are shown in **Table 2**  The serum cytokines detection in two groupsIL-17FGM-CSFIFN-γIL-10MIP-3αIL-12p70IL-13IL-15IL-17AIL-22IL-9IL-1 βIL-33IL-2IL-21IL-4IL-23IL-5IL-6IL-17EIL-27IL-31TNF-αTNF-βIL-28A

Paper: PMC9622930
